Paper: PMC10323449
Source: Rummagene, which extracts columns of genes from supplementary tables. Genes are given as human symbols even where the study used another organism, and not in the table's order.

Column: tau-12-06-1002.pdf-4-Gene
Genes (8): AIM2, CASP1, CASP3, CASP4, CASP5, CASP6, CASP8, CASP9

Column: tau-12-06-1002.pdf-4-Unnamed_0
Genes (7): IL6, NLRC4, NLRP1, NLRP2, NLRP3, NLRP6, NLRP7
